Source: Rummagene, which extracts columns of genes from supplementary tables. Genes are given as human symbols even where the study used another organism, and not in the table's order.

Genes (11): ACTB, BAX, CDH1, CDK2, GPX1, H2AZ1, NFE2L2, PLIN2, POU5F1, PPARGC1A, SOD1
Column: 40659_2025_635_MOESM2_ESM.docx-0-Gene

Paper: PMC12366215
